Paper: PMC7902839
Gene lists read by software from the paper's tables and supplementary files (Rummagene). Names were converted to human gene symbols, whatever the organism studied; row order is not kept.

Column: 41467_2021_21512_MOESM8_ESM.xlsx-Supplementary_Fig_7a-Human_receptor
Genes (1145): ACE, ACE2, ACP3, ACP4, ACVR1B, ACVR1C, ACVR2A, ACVR2B, ACVRL1, ADAM11, ADAM12, ADAM15, ADAM17, ADAM18, ADAM19, ADAM2, ADAM20, ADAM21, ADAM22, ADAM23, ADAM28, ADAM29, ADAM30, ADAM32, ADAM33, ADAM7, ADAM8, ADAM9, ADGRA2, ADGRA3, ADGRF5, AGER, AJAP1, ALCAM, ALPL, AMHR2, AMIGO1, AMIGO2, AMIGO3, AMN, ANTXR1, ANTXR2, APCDD1, APLP1, APLP2, APMAP, APOO, APP, AREG, ARMH4, ART1, ART3, ART4, ASGR1, ASGR2, ATP1B1, ATRAID, ATRNL1, AXL, BACE1, BACE2, BAMBI, BCAM, BLVRB, BMP10, BMP5, BMPR1A, BMPR2, BOC, BSG, BST1, BST2, BTC, BTLA, BTN1A1, BTN2A1, BTN2A2, BTN3A1, BTN3A2, BTN3A3, BTNL2, BTNL3, BTNL8, BTNL9, C11orf24, C19orf18, C19orf38, C1orf159, C3orf18, C5orf15, CA12, CA14, CA4, CA9, CACHD1, CACNA2D3, CACNA2D4, CADM1, CADM2, CADM3, CADM4, CATSPERD, CATSPERG, CCDC107, CCDC47, CD101, CD109, CD14, CD160, CD163, CD164, CD164L2, CD177, CD180, CD19, CD1A, CD1B, CD1C, CD1D, CD1E, CD2, CD200, CD200R1, CD200R1L, CD207, CD22, CD226, CD24, CD244, CD248, CD27, CD274, CD276, CD28, CD300A, CD300C, CD300E, CD300LB, CD300LD, CD300LF, CD300LG, CD302, CD320, CD33, CD34, CD3D, CD3E, CD3G, CD4, CD40, CD44, CD46, CD47, CD48, CD5, CD52, CD55, CD58, CD6, CD68, CD69, CD7, CD72, CD79A, CD79B, CD80, CD83, CD84, CD86, CD8A, CD8B, CD93, CD96, CD99, CD99L2, CDCP1, CDH12, CDH13, CDH15, CDH16, CDH17, CDH18, CDH19, CDH2, CDH20, CDH22, CDH24, CDH26, CDH3, CDH4, CDH5, CDH6, CDH7, CDH8, CDH9, CDHR1, CDHR2, CDHR3, CDHR5, CDON, CEACAM1, CEACAM16, CEACAM19, CEACAM20, CEACAM21, CEACAM3, CEACAM4, CEACAM5, CEACAM6, CEACAM7, CEACAM8, CFAP47, CFAP54, CHL1, CLCA2, CLCA4, CLEC10A, CLEC12A, CLEC12B, CLEC14A, CLEC17A, CLEC2B, CLEC2L, CLEC4A, CLEC4D, CLEC4E, CLEC4G, CLEC5A, CLEC7A, CLEC9A, CLMP, CLSTN1, CLSTN3, CLTRN, CNMD, CNTFR, CNTN1, CNTN2, CNTN3, CNTN4, CNTN5, CNTN6, CNTNAP1, CNTNAP2, CNTNAP3, CNTNAP4, CNTNAP5, CORIN, CPM, CR1, CR2, CRB1, CRB2, CRB3, CRIM1, CRIPTO, CRLF1, CRLF2, CRTAM, CSF1, CSF1R, CSF2RA, CSF2RB, CSF3R, CT83, CTLA4, CUZD1, CX3CL1, CXADR, CXCL16, CYYR1, DAG1, DCBLD1, DCC, DCT, DDR1, DDR2, DGCR2, DLK1, DLK2, DLL1, DLL3, DLL4, DNER, DPEP1, DPEP2, DPEP3, DPP4, DPP6, DSC1, DSC2, DSC3, DSCAM, DSCAML1, DSE, DSG1, DSG2, DSG3, DSG4, EDA, EDA2R, EDAR, EFNA3, EFNA5, EFNB1, EFNB2, EFNB3, EGF, EGFR, ELAPOR1, ELAPOR2, ELFN1, EMB, EMC1, EMC7, EMCN, ENG, ENPEP, ENPP5, ENTREP1, EPCAM, EPGN, EPHA1, EPHA10, EPHA2, EPHA3, EPHA4, EPHA7, EPHA8, EPHB1, EPHB2, EPHB3, EPHB4, EPHB6, EPOR, EQTN, ERBB2, ERBB3, ERBB4, EREG, ERMAP, ESAM, EVA1C, EVC2, EVI2A, EVI2B, F11R, F3, FAM171A1, FAM171B, FAM174A, FAM187A, FAM187B, FAM209A, FAM234B, FAM241A, FAM241B, FAS, FASLG, FCAMR, FCAR, FCER1A, FCER2, FCGR1A, FCGR2A, FCGR2B, FCGR2C, FCGR3A, FCGR3B, FCGRT, FCMR, FCRL1, FCRL2, FCRL3, FCRL4, FCRL5, FCRL6, FCRLA, FGFR1, FGFR2, FGFR3, FGFR4, FGFRL1, FIBCD1, FIMP1, FLRT1, FLRT2, FLRT3, FLT1, FLT3, FLT3LG, FLT4, FNDC3A, FNDC3B, FNDC4, FNDC9, FOLR1, FOLR2, FRMD3, FRMD5, FRRS1L, FXYD4, FXYD5, GAS1, GFRA1, GFRA2, GFRA3, GFRAL, GGT1, GHR, GINM1, GLG1, GLIPR1, GLIPR1L2, GLMP, GLT8D2, GML, GNA13, GP1BA, GP1BB, GP2, GP5, GP6, GP9, GPA33, GPC1, GPC3, GPC4, GPC6, GPIHBP1, GPNMB, GUCY2C, GUCY2D, GUCY2F, GYPA, GYPC, HAVCR1, HAVCR2, HBEGF, HEG1, HEPACAM, HEPACAM2, HEPH, HEPHL1, HFE, HHLA2, HJV, HYAL2, ICAM1, ICAM2, ICAM3, ICAM4, ICAM5, ICOS, ICOSLG, IFNAR1, IFNAR2, IFNGR1, IFNGR2, IFNLR1, IGDCC3, IGDCC4, IGF1R, IGF2R, IGFLR1, IGSF1, IGSF11, IGSF21, IGSF3, IGSF5, IGSF6, IGSF8, IGSF9, IGSF9B, IL10RA, IL10RB, IL11RA, IL12RB1, IL12RB2, IL13RA1, IL13RA2, IL15RA, IL17RA, IL17RC, IL17RD, IL17RE, IL18R1, IL18RAP, IL1R1, IL1R2, IL1RAP, IL1RAPL1, IL1RAPL2, IL20RA, IL20RB, IL21R, IL22RA1, IL23R, IL27RA, IL2RA, IL2RB, IL2RG, IL31RA, IL33R, IL36R, IL3RA, IL4R, IL5RA, IL6R, IL6ST, IL7R, IL9R, ILDR1, ILDR2, IMPG2, INSR, INSRR, ISLR2, ITFG1, ITGA1, ITGA2B, ITGA5, ITGB6, ITLN1, ITM2A, ITM2B, ITM2C, IYD, IZUMO1, JAG1, JAG2, JAM2, JAM3, JAML, JTB, KDR, KIAA0319, KIAA0319L, KIR2DL1, KIR2DL2, KIR2DL3, KIR2DL4, KIR2DL5A, KIR2DL5B, KIR2DS1, KIR2DS2, KIR2DS3, KIR2DS4, KIR2DS5, KIR3DL1, KIR3DL2, KIR3DL3, KIR3DS1, KIRREL1, KIRREL2, KIRREL3, KIT, KITLG, KL, KLRB1, KLRC1, KLRC2, KLRD1, KLRF1, KLRG1, KLRK1, KREMEN1, L1CAM, LAG3, LAIR1, LAMP3, LAMP5, LAYN, LCTL, LDLR, LDLRAD1, LDLRAD3, LDLRAD4, LEPR, LIFR, LILRA1, LILRA2, LILRA3, LILRA4, LILRA5, LILRA6, LILRB1, LILRB2, LILRB3, LILRB4, LILRB5, LINGO1, LINGO2, LINGO3, LINGO4, LMLN, LRCH1, LRCH4, LRFN1, LRFN2, LRFN3, LRFN4, LRFN5, LRIG1, LRIG2, LRIG3, LRIT1, LRIT2, LRIT3, LRP10, LRP11, LRP12, LRP3, LRP4, LRP5, LRP6, LRP8, LRPAP1, LRRC15, LRRC19, LRRC24, LRRC25, LRRC3, LRRC32, LRRC37B, LRRC38, LRRC3B, LRRC4, LRRC4B, LRRC4C, LRRC52, LRRC55, LRRC66, LRRN1, LRRN2, LRRN3, LRRN4, LRRN4CL, LRRTM1, LRRTM2, LRRTM3, LRRTM4, LRTM1, LRTM2, LSAMP, LSR, LTAP1, LTBR, LTK, LVRN, LY6D, LY6E, LY6G6C, LY6G6D, LY6G6F, LY6H, LY6K, LY75, LY9, LYPD1, LYPD3, LYPD5, LYPD6, LYPD6B, LYSMD3, LYSMD4, LYVE1, M6PR, MADCAM1, MAG, MAMDC4, MANSC1, MCAM, MCEMP1, MDGA1, MDGA2, MEGF10, MEGF11, MEGF8, MEGF9, MELTF, MEP1A, MEP1B, MERTK, MEST, MET, MFAP3, MFAP3L, MFRP, MICA, MICB, MIEF1, MIEF2, MIGA1, MILR1, MINAR1, MME, MMP14, MMP15, MMP16, MMP23B, MMP24, MOG, MPEG1, MPIG6B, MPL, MPZ, MPZL1, MPZL2, MPZL3, MRC1, MRC2, MSLN, MST1R, MTNAP1, MUC13, MUC15, MUC21, MUSK, MXRA5, MXRA8, MYEOV, NAALAD2, NAALADL1, NAGPA, NCAM1, NCAM2, NCR1, NCR2, NCR3, NCSTN, NECTIN1, NECTIN2, NECTIN3, NECTIN4, NEGR1, NEO1, NETO2, NFAM1, NFASC, NGFR, NLGN1, NLGN3, NLGN4X, NOMO1, NOTCH1, NOTCH2, NOTCH3, NOTCH4, NPDC1, NPHS1, NPR1, NPR2, NPR3, NPTN, NRCAM, NRG1, NRG2, NRG4, NRN1, NRN1L, NRP1, NRP2, NRROS, NRXN1, NRXN2, NRXN3, NT5E, NTM, NTNG1, NTRK1, NTRK2, NTRK3, OMG, OPCML, OSMR, OSTM1, P2RX2, PARM1, PBOV1, PCDH10, PCDH11Y, PCDH12, PCDH17, PCDH18, PCDH19, PCDH20, PCDH9, PCDHA13, PCDHA7, PCDHA8, PCDHAC1, PCDHB1, PCDHB10, PCDHB11, PCDHB13, PCDHB3, PCDHB4, PCDHB5, PCDHB6, PCDHB7, PCDHB9, PCDHGA11, PCDHGA2, PCDHGA4, PCDHGA7, PCDHGA8, PCDHGA9, PCDHGB4, PCDHGB5, PCDHGC4, PCSK4, PDCD1, PDCD1LG2, PDGFRA, PDGFRB, PDPN, PEAR1, PECAM1, PGBD5, PI16, PIANP, PIGR, PIK3IP1, PILRA, PILRB, PLA2R1, PLB1, PLSCR4, PLVAP, PLXDC1, PLXDC2, PLXNA1, PLXNA4, PLXNB1, PLXNB2, PLXNB3, PLXNC1, PLXND1, PMEL, PODXL, PODXL2, PRLR, PRND, PRNP, PROCR, PRRG1, PRRG2, PRRG3, PRRG4, PRSS21, PRSS55, PRSS8, PRTG, PTCRA, PTGFRN, PTK7, PTPRA, PTPRB, PTPRC, PTPRD, PTPRF, PTPRG, PTPRH, PTPRJ, PTPRK, PTPRM, PTPRN, PTPRN2, PTPRO, PTPRR, PTPRS, PTPRT, PTPRU, PTPRZ1, PVR, QSOX1, QSOX2, RAET1E, RAET1G, RAET1L, RAMP1, RAMP2, RAMP3, RARRES1, RECK, RELT, RET, RGMA, RGMB, ROBO1, ROBO2, ROBO3, ROBO4, ROR1, ROR2, ROS1, RTN4R, RTN4RL1, RTP3, RTP4, RYK, SARAF, SAYSD1, SCARB1, SCARF1, SCARF2, SCN1B, SCN2B, SCN3B, SCN4B, SDC1, SDC2, SDC3, SDC4, SDK1, SDK2, SECTM1, SEL1L3, SELE, SELL, SELPLG, SEMA4A, SEMA4B, SEMA4C, SEMA4D, SEMA4F, SEMA4G, SEMA5A, SEMA5B, SEMA6A, SEMA6B, SEMA6C, SEMA7A, SERPINB7, SEZ6, SEZ6L, SEZ6L2, SGCA, SGCB, SGCD, SGCE, SGCG, SGCZ, SHISA2, SHISA3, SHISA4, SHISA5, SIGIRR, SIGLEC1, SIGLEC10, SIGLEC11, SIGLEC12, SIGLEC15, SIGLEC16, SIGLEC5, SIGLEC6, SIGLEC7, SIGLEC8, SIGLEC9, SIRPA, SIRPB1, SIRPB2, SIRPD, SIRPG, SLAMF1, SLAMF6, SLAMF7, SLAMF8, SLAMF9, SLITRK1, SLITRK2, SLITRK3, SLITRK4, SLITRK6, SMIM14, SMIM8, SNORC, SNPH, SORCS1, SORL1, SORT1, SPACA1, SPACA4, SPATA31A1, SPATA31A3, SPATA31A5, SPATA31A7, SPATA31E1, SPATA9, SPINT1, SPINT2, SPN, ST14, STAB1, STAB2, STIM1, SUSD1, SUSD2, SUSD3, SUSD4, SUSD5, TACSTD2, TAPBPL, TARM1, TCP11, TCTN2, TCTN3, TECTA, TECTB, TEK, TEX101, TEX29, TFR2, TGFA, TGFBR1, TGFBR2, TGFBR3, TGOLN2, THBD, THSD1, THSD7A, THSD7B, THY1, TIE1, TIGIT, TIMD4, TLR1, TLR10, TLR2, TLR3, TLR4, TLR5, TLR6, TLR8, TLR9, TMEFF1, TMEFF2, TMEM106A, TMEM108, TMEM119, TMEM123, TMEM130, TMEM132A, TMEM132E, TMEM154, TMEM156, TMEM158, TMEM167A, TMEM183A, TMEM190, TMEM207, TMEM25, TMEM53, TMEM59, TMEM59L, TMEM81, TMEM95, TMEM98, TMEM9B, TMIE, TMIGD1, TMIGD2, TMPRSS11D, TMPRSS11F, TMPRSS12, TMPRSS13, TMPRSS4, TMPRSS5, TMPRSS7, TMX4, TNFRSF10A, TNFRSF10B, TNFRSF10C, TNFRSF10D, TNFRSF11A, TNFRSF12A, TNFRSF13B, TNFRSF13C, TNFRSF14, TNFRSF17, TNFRSF18, TNFRSF19, TNFRSF1A, TNFRSF1B, TNFRSF21, TNFRSF25, TNFRSF4, TNFRSF8, TNFRSF9, TNFSF10, TNFSF14, TNFSF15, TNFSF18, TNFSF8, TNFSF9, TNMD, TPBG, TPO, TPSG1, TRABD2A, TREH, TREM1, TREM2, TREML1, TREML2, TREML4, TRHDE, TRIL, TXNDC15, TYRO3, TYRP1, ULBP1, ULBP2, ULBP3, UMOD, UNC5A, UNC5B, UNC5C, UNC5D, UPK3BL1, UQCC4, UXS1, VASN, VCAM1, VLDLR, VNN2, VSIG1, VSIG10, VSIG2, VSIG4, VSIR, VSTM1, VSTM2B, VSTM4, VTCN1, WBP1, WDR11, ZAN, ZBED8L, ZP1, ZP2, ZP3, ZP4, ZPLD1
